Paper: PMC5417364 (part 4 of 4)
Gene lists read by software from the paper's tables and supplementary files (Rummagene). Names were converted to human gene symbols, whatever the organism studied; row order is not kept.

Column: npjgenmed201620-s12.xls-protein-coding-Unnamed_2
Caption: Click here for additional data file
Genes (2224): RIC1, PXDC1, TMEM198, EPHB3, ETS1, HAT1, TRIO, RARA, MANEAL, ASAH1, TNK2, BRSK1, HIVEP2, GFPT2, PNO1, PYCR3, KLF6, PRRT1, PHF5A, DDX28, MEF2D, SIRAL1, PJA2, MARF1, GPCPD1, CTU2, ITGB8, CDKN2D, ATP11B, TOR3A, LSG1, GPSM1, ADAMTS2, HIGD1A, MFSD2A, SBK1, SLC25A33, BRWD3, PC, AGRN, SLC25A27, ZNF160, DPEP1, C3orf80, NT5M, HES1, FBXL20, GRAMD1A, RFC5, TSC22D3, PSMC5, ADCY6, WNT7B, RBM12B, GPR160, BCKDHA, MT1X, SLC66A3, CAPG, NOL8, BRI3, PDGFC, ZFYVE19, KIAA2013, CTIF, TRPM2, SPHK2, RRS1, NOP58, GAB2, RWDD4, POLE3, ASNSD1, NR4A1, CHCHD4, DHX9, TENT5C, EMID1, SFXN3, WDR46, LTO1, DLL1, CCDC121, PLEKHM3, FOLR1, TSEN15, FAAP24, MCM10, LAMB3, GPATCH4, R3HDM2, SLC25A13, TMEM208, AMOT, MTMR6, MRPL40, STK33, PRPF19, ZNF180, RXRB, CA9, MOAP1, CSTF2, PEAR1, BSPRY, RSPH3, PCSK5, H6PD, HDAC6, EML2, LEMD1, SRPX, PTPRM, SKAP1, POLA1, CHRM4, FOXL1, DHX29, TRAIP, TRMT61A, CACNA1H, GJB4, KRT19, ENOPH1, MTMR3, TELO2, ARL8A, BNIP3L, ZNF438, LMBRD1, PPID, SUV39H2, MEGF6, DLGAP4, NBN, PLCD1, MARS2, LZTS3, SEC11C, WARS1, CAMK1D, SMIM13, STK17B, ERLIN2, GPR173, MXI1, MOCS3, FRAS1, KLHL18, BHLHE41, SPRYD4, POMT1, RIPK4, SLC36A4, NOVA2, MRPS23, OLFM1, RASSF4, SSBP2, PAK1IP1, TRIM35, BMP8A, ABCF2, MINDY2, LNX1, ZFAND2A, COL1A1, ZNF691, DYNC1H1, GLRX2, FASTKD3, CDKN2B, KLF4, DMTN, WDR4, WNT7A, SDF2L1, NSUN2, THSD4, ARFRP1, COPG2, EXO1, EVA1B, SHISA4, CACNB3, BEND3, SIRT4, CDH1, ORC1, HNRNPDL, PPCDC, SLC30A6, GPAM, BOLA3, ZFP36L1, OGG1, PAPSS2, VASH1, CDA, MTERF4, SLC25A46, NCKIPSD, LOXL3, PARD6B, PIAS3, ZBTB9, SKP2, H2AC6, CLIP2, PTP4A3, MRPS11, VPS37D, CD99, MRPL24, MRPL16, HIVEP3, ZBTB25, NARF, HGH1, RAD51C, LAMA5, ALG1, LTK, PKIB, RREB1, PDE9A, CDIP1, HNRNPM, SHROOM1, TRIM5, LIG4, UTRN, TPCN2, C2orf72, PRSS16, EEF2KMT, FBXO2, BCCIP, KLC3, NDUFAF6, ZBTB1, RNMT, TBKBP1, SNRPG, NFATC1, PRPH, PNRC1, LARP6, HSPBAP1, NOL6, GADD45A, THAP8, KHK, STX1A, CHAC1, KLC4, AREG, PSMB2, TRNP1, RTN2, TCF19, C1orf116, ALG10, DCAF10, GBE1, MRPL21, PSMD1, FAM111A, TMEM8B, ETF1, SERTAD3, GINS3, DHFR2, FZD7, TFAP2C, BEGAIN, GPR146, ATF3, ICAM5, BACE1, CLYBL, NUCLEOLIN, KIFC3, KCNIP4, TIRAP, RPUSD1, GLMN, HPS6, ELK3, OXSM, GABPB2, RALGAPA2, TMSB10, FBXO27, DNAJA1, MARS1, KIF9, RNF122, DUSP8, KSR2, ZNF496, GARRE1, RRAS, LURAP1L, MECP2, MSH2, ALKBH8, EIF2B3, PGM2L1, URM1, ZMIZ1, FADS3, UBTF, DHTKD1, MCM8, ANKRD37, RAD51, INPP4B, HCN2, RWDD2A, ZNF124, COA7, EIF1AX, RFXAP, SYNE2, WIPF3, GAREM1, ATG3, SEZ6L2, AFAP1L1, MLKL, IFRD1, MRPL36, ZNF480, MAP3K2, DHX34, ESCO1, BRAF, PHF1, BCLAF1, LYAR, EXD3, CNOT12, APLP1, FAM171A2, KDM4B, TEFM, WDR35, UCHL5, GTF2H3, TIGAR, CCDC92, DOC2A, GEMIN4, MRPL35, TNFRSF10D, THADA, TARBP1, TMEM126A, SERINC5, RIOK3, SRSF10, FANK1, C14orf132, COL4A5, NR2C2AP, RYR1, METRNL, CRKL, NOP53, VAT1, EGFR, CATSPER1, GOLGA7B, TFPI, NEK6, TIGD1, MISP3, PRKCE, EPHB2, WIPI1, ARID3A, ZXDB, C1orf210, SERTAD2, H4C11, SLC12A6, ZXDA, PLAUR, NAA15, EIF2B1, MAGI3, ZNF516, TIMM10B, PPL, DFFB, FH, TXNL4B, RUVBL1, CRABP2, RYBP, C3orf18, HIPK2, CDK4, PALM, ZNF324, COL6A2, MCAT, IRF2BPL, TIMCC, AGO4, ZSCAN16, WHRN, RAB6A, DENND1A, SREBF2, PLS3, SLC44A3, SEH1L, RBM45, SLC25A42, FAM43A, TNNI1, ZSWIM4, SURF6, UNG, CASP8, SETMAR, FARSB, NKD1, HOXA13, CEMIP, PINX1, SBF2, NUDC, NFATC4, FURIN, CEP350, ATXN1, FYN, DOHH, CDC45, DNASE1, TBC1D12, BHLHE40, SETD6, GUCA1B, HEMK2, KIAA0513, SNX25, SLC35B1, NDE1, GEM, ANKRD9, IFT140, TNFRSF10C, EEF1AKMT1, ETV6, SOX4, LMO2, NMB, NOL9, PERP, DOCK6, COMMD9, GNG7, CBFA2T2, GAD1, ABCE1, MRPL4, LHPP, CHID1, TMEM138, GGACT, E2F1, GLYCTK, CHRNA5, AHCYL1, PUSL1, TIMM10, ALPK1, TOX2, KDELR3, NUP93, MMS22L, LYSMD4, FAM222A, ASS1, ZFP36, PCSK6, DIRAS3, PCNA, SCD, PRX, POP5, HYLS1, DCLRE1A, ABCA3, MAFF, BLOC1S2, LRP10, DNAJC11, GLRX, SNX30, SCO1, TTC39B, SHROOM2, PTPN14, ARL4C, DGKH, RPUSD2, RNF25, ANGPTL4, TFE3, TLE2, BAK1, SPRTN, KDM4C, ARHGEF37, IFIT3, SLC38A2, SERINC3, TOR1A, LGALS1, MRPS7, PLEKHG6, FPGT, EGR3, CCDC71, DHX32, MYO9A, NOP16, CAMK2D, CDC7, NME5, SLC22A31, ANTXR2, PFKFB3, THAP7, ULK4, KIF13B, NEURL1B, RPF2, AHDC1, TLE3, SLC10A4, ZNF283, LETM2, FRS3, PALB2, RNF44, SAT1, CCDC120, GPR37, RFX1, PSMG2, MAGED2, CDKN1B, ANKRD10, TOE1, TNFAIP3, TTPAL, DPP4, TMPO, POLR2J2, IDH2, FAM111B, DNAJB1, MRM3, DNAAF2, VWDE, PGM1, NXT1, SRSF3, DNM1, TAF9B, PADI2, RMDN3, BMERB1, LMNTD2, MON1A, PFKL, CMIP, GPRC5A, SERPINA5, TMEM97, ALG6, LRRC46, PIGK, RABGAP1L, SACK1H, SYT3, CSTF2T, RAP1GAP, TBC1D8B, HACE1, TMCC1, H2AC13, MAPK7, SMAP1, HPCAL1, CHAF1A, SLC30A4, INSIG2, ARHGEF25, ELAPOR2, FOXRED1, LAMA2, KLF7, ING4, ANO9, CLMP, GDF15, RPA2, TTC7A, BBC3, TMEM63B, DUSP16, CYS1, MEX3C, FAM114A1, RRP36, TTLL1, ZNF804A, ASIC1, RNF19B, TEX19, DDX1, GMDS, TSR2, ONECUT3, AKAP13, TRPC7, MYO1E, CEBPZ, ZWILCH, ADCK1, SURF2, SIVA1, FN1, SNAI3, CTDSP2, DDB2, PNPT1, ATP2B4, MCM4, MTERF1, ICOSLG, MMP11, SRBD1, BCAS2, PES1, CCSAP, ITGA7, TAF1A, MOCOS, GPR3, ZNF365, CRAT, SPAG1, RRP15, HELZ2, PHLDA1, PAQR5, DUSP4, RIMKLA, IRF2BP2, NAB2, ZNF710, HR, C12orf60, TIMM44, DTNB, THRA, ACSF2, DUSP5, FAM20A, MFGE8, ZNF185, SYNGR3, NDRG4, CHRD, SYNGR1, MIPEP, SOX13, OSMR, OAF, SLC2A13, QTRT2, KRT15, HARBI1, POGLUT2, PUS1, SAMTOR, RALGDS, GLIS2, SLC2A1, BBS2, SERPINB1, WSB1, CCDC97, NAA20, NGEF, ATAT1, ZCCHC24, HERC6, CDS2, TMEM87B, ADPRM, NGLY1, GPR87, TMEM65, NCOA6, UPP1, MEGF8, ADPGK, SAMHD1, SP5, ACSS2, SEMA3C, TAB2, FAM174A, CCND3, TCTA, DESI1, HLA-F, PLD3, AHCYL2, GRN, ZSWIM6, DNTTIP2, MRPL43, SHFL, C5orf22, ZBTB2, ERO1A, PSMC4, ITGB4, RPGRIP1, ALDOA, FOXD1, SYNPO, LANCL2, MBNL2, SPRY2, POLR3C, ARRDC3, RMDN2, AIMP2, CENPP, NMI, EHD2, GARIN5A, MTHFD1, ASAP2, CHST15, SBNO2, PM20D1, PGK1, H2AJ, ARK2C, AFF4, SNRPD1, TRIM8, SWSAP1, ZSWIM5, CALB2, CA8, HNRNPAB, SLC25A4, SIGMAR1, FHL1, EXOSC2, TIMM17A, HDAC4, RFC4, RICTOR, FAT1, EGLN1, PHB1, POLR1B, TIMM21, WDR5B, TRPM4, TRMT2A, THAP10, LMTK3, POLR3B, BCL6, FHIP2A, ATAD3A, FOXO6, PKMYT1, YPEL3, CELSR1, MRPL58, LPIN2, EIF5B, ATOSB, SOX12, MBP, TRIQK, TMCC2, METTL13, MXRA7, BRIX1, TMEM158, TSEN54, PHF21A, TTC3, WDR43, MIB1, OSBPL10, ATP6V0D1, NR4A2, FANCE, FLNB, TBC1D8, CAB39L, PIK3C2B, MAPK8IP3, ING1, GSN, PLLP, ASF1A, FOXO4, POMZP3, BAG2, ISG20L2, MAFA, SMIM14, HCFC1R1, GBA1, ASPH, CMSS1, USP40, C1QL4, HMGCL, MEAK7, MATCAP1, C8orf33, PTRH1, PSMA5, YOD1, WDTC1, IRF7, DIS3L, SDCBP, DUSP2, SFPQ, SLC1A1, NCDN, SUSD3, RFX3, TRDMT1, BBX, FAM234B, WDR27, RLF, MTHFR, NUP107, HAUS1, CHORDC1, TRIM2, CDK19, KBTBD8, TMSB4X, WDR54, EEF2, U2SURP, MRPL18, PPP2R3B, CEP162, JAZF1, SLC68A1, ACBD4, BIRC3, DLX4, GIN1, ANKRA2, ZW10, LTBP1, CCNG1, NFKBIA, ZNF326, RPL26L1, TP53INP2, CRYL1, MYO1D, B3GALNT1, PIGM, TXLNG, CLTC, TSEN2, MPV17L2, RNF19A, CCDC59, THEM6, TIMP2, LDAF1, TNIK, MAML3, SDCBP2, ATAD3B, FKBP8, VEGFA, NEO1, ZNF239, PKD1, IDUA, PACRGL, EIF5, SPP1, PPP1R13L, EEF1A1, CMBL, DCLRE1B, TMEM33, CPT1C, TMEM79, RANBP1, RABEPK, TCP11L2, BORCS7, ADCY9, PDRG1, TJP3, SIL1, NAT1, DEGS1, MAPK13, SCFD2, SPRY4, LZTS2, TBC1D17, ANO6, IL18, HSPA14, EMILIN2, MT2A, PDCD4, EIF3J, SIX5, IGSF3, BCS1L, CRYM, CREB3L2, LMAN1, MYBBP1A, ACP2, PCGF6, BST2, TYW2, ADORA1, MMACHC, SLC38A5, FHIP1A, MRPL46, PRPS1, ZNF100, CAPRIN2, TGM2, KIAA1958, ARHGAP32, PRR3, TNIP1, TMEM74B, NOTUM, MCM2, NUP42, GAS7, RAB40C, GRB7, CHAC2, ALG5, COMMD4, OTUD6B, SEC61G, FANCF, LAS1L, DPYSL4, IMMP2L, C1orf115, ADGRB2, WNT6, LYNX1, DNAJC30, ITPRIPL1, PATJ, WDFY3, TTC9, RRP1, ZNF510, ADD3, EIF4G1, DOCK3, POP1, POLR3H, CDK18, FBXO32, GPR161, ISL1, FBXO44, USH1C, RALGPS2, GOLGA2, PCDH1, GPRC5C, BNIP3, PML, TCEA2, GEN1, PRSS12, POGLUT1, COL13A1, FAM86B2, FTSJ3, VWA1, SMAD9, DIMT1, TTI1, FKBPL, DBR1, LRRC56, SNTA1, NCOA3, USP32, WDR3, LIPH, CLK3, PARP12, AK4, PRMT3, OSGEP, ZER1, MSRB2, MTRR, ESCO2, ATP8B3, BCL3, NIPA2, MNX1, NR1D1, KPNA5, TNFAIP8, TESK2, PLSCR4, CYCS, IFIT5, TIMM23B, TGFBR3, NOL11, CEBPA, ARSD, MYBL2, RWDD1, MID2, MAGI1, PBX3, OPTN, C1QL1, SHQ1, CCT2, GP1BA, UBTD1, EOMES, PPARA, PRSS8, UBXN7, PROS1, PGAM1, BKGD, HERPUD2, DHFR, CYB561A3, CFAP96, ZNF608, FAAH2, MICALL2, CCDC71L, RAD18, CDKN1C, DUSP12, DDX31, IL11, VMA21, MROH1, PKM, HECA, BRWD1, MAMDC2, COG6, ARG2, TTLL7, RPF1, SLC75A1, OTUD1, STARD4, IGF1R, TRPC1, TEP1, RAB36, CSE1L, ABTB3, KCMF1, ARV1, MACROD1, ATR, ESRP1, KLHL36, MMD, POLA2, CENPU, SNRNP25, PPIL1, CNTNAP3, AGK, PLIN2, CFAP92, NUP54, TRIP13, BLM, POLR3F, NUAK1, NBAS, TOM1L2, DMXL2, SLC27A1, RAB26, PTK2B, HAUS8, SPRY1, PSMG1, ASF1B, ULK2, ABHD8, ATP6V0A2, PNPLA5, TRIM14, H1-2, STOML1, WDR5, SERF1A, B3GNT7, MGAT2, NREP, TEX30, MN1, RUNDC3B, CDCP1, ADRM1, TMEM40, MACF1, ADI1, OBI1, NOL7, NFKBIB, MAST1, SENP7, TMCC3, SMAD6, WDR45B, RNF213, LMBR1L, CEP41, NEIL1, NOTCH3, HPCAL4, SLC15A1, ZNF594, MAPT, PIGQ, FAM162A, VWA7, P4HA1, CCNE2, DEPP1, DEPTOR, MRPS12, ADSL, EIF5AL1, TGS1, SLC45A1, DNLZ, RNF5, LIFR, HLA-E, AIRIM, SMOX, TMEM145, KNDC1, TMOD1, NYAP1, MRPL57, TEDC2, ZNF572, MANBA, RPS6KA4, FOXRED2, FNBP1, HK1, MOB3A, SLBP, CBL, EMC8, ZNF821, ZNF35, KLF9, SLC29A1, FEM1C, PTPRH, SNU13, ANO8, ZBTB5, AMN1, H3-3A, PAX8, DHX37, C1RL, PLOD2, SNX16, MLH1, STK17A, EXOSC9, ZNF740, SLCO1B3, PTPRF, DNAJB9, IGF2BP2, RFLNB, AP4B1, UACA, SEC24D, TMC6, DST, DNAJC7, B4GALT6, PACS1, SLC29A4, SLCO4A1, CITED2, ZBTB10, WDR53, PDLIM3, CLUH, GPX8, EVI5L, ARID3B, EAF2, GALNT3, CGN, SOCS5, DENND3, NOXA1, RTN4IP1, RWDD2B, AARS2, FNBP1L, MAGOHB, BMP6, SLC9A7, ST3GAL6, UTP14A, CDCA7, MDH1B, EMP1, CXCR4, NSL1, LDHA, MAGOH, SH2D2A, EIF4B, MRPL20, MR1, ZNF467, TRIM4, ERCC1, RFC2, KREMEN1, SLC2A3, UTP11, JARID2, IL1RAP, BRMS1, H2AC20, CHST2, DARS2, MBD5, CDC123, CARD19, PCYT2, KDM6B, GTPBP4, NIPAL3, PSD3, ANKRD6, KMT2A, WDHD1, RSBN1, UTP3, RRAGD, GKAP1, SIPA1, LCMT2, GNPDA1, WDR76, ANKRD22, IP6K2, TIPARP, IGFBP3, EPB41L1, CD82, ZDHHC14, GMNN, CFAP20DC, CDKN1A, ZBTB46, PTPRS, P2RX4, LETM1, DDX21, MNT, ELOF1, FGF2, RAB20, LIAT1, LFNG, APAF1, FGD6, SRM, GAL, TNKS, DNASE1L1, GON7, CCDC51, AOPEP, TP53I11, FCHO2, ORMDL2, FBXO4, CD164L2, TMEM209, PLEKHA2, IL3RA, C1orf122, PRPS1L1, LAT2, GRK5, YPEL2, LYRM2, C4orf46, RBBP9, SHANK2, CYFIP2, CLDN3, PITPNM2, FA2H, RFC3, DHCR24, PRMT6, KLF10, MPI, METTL8, ARVCF, SOX8, HNRNPUL1, NCOA5, ZSCAN25, OLFML2A, FOSL2, THBS1, GABBR1, XRCC3, LAMB2, ESYT2, DUSP6, PLOD1, IGF2, UBXN11, CORO2A, RILPL2, HSP90AA1, TAMM41, COG2, RBL2, MRPL1, CAT, TRMT13, MAP3K8, HDAC5, UBXN6, PTPN12, FERRY3, C1QTNF12, KLK1, VASN, LCORL, ITPKA, DDIT4, QSOX1, NFIL3, MCM7, SEPTIN6, IL15, F10, RNF182, ANGEL2, ID1, CA11, SHPK, SLC26A2, SNRNP40, PTK6, CELSR2, CST6, TCHP, CCT5, RNF24, SLC22A17, FAM117A, DMXL1, BTG2, UBR4, RBPJ, ELAC2, RNASEH2C, CDC25A, SPAG9, MRPL47, RRP7A, GTF2IRD2, ACTRT3, WFDC3, CCDC85B, SOCS3, CALCOCO1, RAB6B, TMTC2, MYCBP, SLC2A12, FOSB, CLIC3, HSPH1, ATRN, MAP3K10, C1orf53, FAM86B1, KMT2C, DCLK1, AQP3, SLC19A1, CACYBP, NAP1L5, AHSA1, AP1S3, ST6GALNAC2, EWSR1, SARDH, THTPA, ANKZF1, RC3H1, UNC13A, TAP1, TIMM8A, COPS3, ADGRG6, CGB7, MAP1B, LTBP4, DCAF13, UPRT, PLAU, GBX2, BTBD2, QPCTL, ZNF107, UQCC4, PPP1R3B, TP53RK, EPS8L1, RCAN3, FIBCD1, BRF2, PFAS, DDX49, KBTBD6, MKNK2, KIAA0040, SRFBP1, SNAPC3, TMF1, IMP4, FASTKD2, STAT5B, SMARCA1, KRT32, SZT2, SIAH2, HERC3, FERMT1, POLR1G, FAIM, OLFM2, GPR137B, ADGRA2, WDR59, BLTP1, MED22, SNCG, C11orf68, TCF7L2, ALS2CL, ZNF724, GPRIN2, EPHA2, FUS, SLC3A2, AP1G2, RPP25, DSP, PTCHD4, CCDC110, SLC26A6, PDSS1, CIB1, ARHGEF3, EXOSC8, POLR2F, ARSA, ZNF367, ARTN, SCNN1A, IQSEC2, ST3GAL5, NHSL3, CACNA2D2, WDFY1, PAIP2B, IVD, ZNF296, TLCD1, ZMYM2, CRLF1, DHX57, ERRFI1, ZNF552, CCNE1, SLC35C1, CREBRF, AMT, RPS19BP1, SPEG, CD109, RIGI, POLDIP2, CIAPIN1, ART5, BTG1, LPP, MPHOSPH10, GAR1, FGFBP3, TTYH2, KISS1R, ABCA2, ZNF219, DDR1, POLI, FKBP14, TIMM22, CA12, PTCH1, GDA, TTC4, CCNG2, EHBP1, AGPAT4, AHNAK, PDE2A, SLC67A1, CIC, MRPL49, CNDP2, SDC4, INTS4, MIS12, SF3A3, AKAP12, WDR25, ZMPSTE24, ELL2, BAIAP3, L3MBTL2, POLR3K, RPL30, ERVMER34-1, HELZ, GNAL, HIPK3, SLC7A6, PARP16, TP53INP1, POLR2K, GDAP1, SLC35G1, MCM5, LAMC1, RNF169, OGDHL, HSPA8, TRIM9, GTF2H2C, FAM131C, LRRC75A, OXCT1, PLEKHH1, LYPD3, RAPGEF2, ENO1, UPK1A, STX18, ABCC3, HBP1, ATPSCKMT, PRDM10, SIPA1L3, NDRG1, HGSNAT, FKBP1B, KCNC4, EEIG2, MAN2C1, TSN, KCTD21, PSMC2, WNT16, TBC1D25, NUDCD1, IDH3A, MT1F, DNAJB2, NPEPPS, TMEM59, MEF2C, SIGIRR, TOB1, LAMB1, RINL, PFKP, FOXO3, NPNT, NOLC1, ACTA2, IER2, AVPI1, JUND, RBM19, THEM4, RAB40B, ORC6, MTFR2, HK2, KRT6A, ZBTB4, SESN3, PDGFA, TRMT10C, TATDN3, YAE1, H1-0, TMEM70, SSBP1, SLC43A3, SLC25A32, YEATS2, MAPK15, WDR26, WDR75, ZNF629, SMAD3, KHNYN, IL17RE, JUNB, PARL, DLAT, SDSL, RAB37, TTF2, EBF4, ZNF30, C2CD4C, UBIAD1, SLC41A1, MRTO4, VMA12, SOWAHC, TMEM92, STAT3, GRAMD4, CCDC138, KLHL24, EGR1, PDK1, ZC3HAV1L, KIAA1217, TRMT6, PTGER4, CAMLG, ZMYND19, PPP2R5B, HEATR1, MAEA, TFAP2A, SEC24A, NUP35, MTG2, RNPEPL1, ZNF341, P4HA2, EDEM1, NR3C1, LPIN3, CSRNP1, DDX20, PPIF, TMEM59L, NCLN, DHRS3, CADM4, CTPS1, CCN3, KLHDC10, IDS, TFAP2E, FKBP7, NTN1, TSNARE1, MACROH2A1, NIFK, CHMP1B, CCDC102A, GINS2, TCF7L1, NAB1, TLE6, SRSF7, NOC4L, CNOT6L, TMEM177, DPH3, METTL25B, MCMBP, TMEM219, NCOR2, HMBOX1, CASZ1, MMP17, FCHSD1, PLEKHG4, BCAR3, ALKBH5, SDHAF4, PLEKHH2, DFFA, RRP1B, LARP4, LPCAT4, MRPL15, PREX1, JUP, S100A6, FBLN1, ALKBH2, RIOX2, FBXW4, RAB11FIP4, FMNL2, TSACC, ATF5, MCF2L, SEMA6A, PANX2, PTGS1, SKIL, TFB2M, KCNK13, POP4, AGAP1, SLIRP, SLC17A5, RIOK2, LYRM7, DOK4, LIF, PPARG, UTP6, MXD4, SNX17, NRBP2, FRAT2, TMEM126B, CNNM2, KDM3A, RAB35, TSSC4, RNF217, PMM2, ZNF689, NEURL1, PRMT7, API5, STC2, LAD1, NVL, ZXDC, SCARA3, KDM5C, MYB, UTP15, GALK1, SPACA9, MAN1A1, GINS4, EFHC1, MCM3, CCDC18, PCMTD1, DUSP1, GFUS, MTARC1, PWP1, ZNF292, HSPG2, CHCHD7, TOMM40L, SAXO6, INSIG1, KANK3, BARD1, ZCCHC12, REP15, HSPBP1, CDON, ODC1, GSE1, PLXND1, PGPEP1, CTNS, JCAD, EGLN3, INPPL1, COL9A3, NEBL, RAD1, ZMYM3, LIAS, RAD51AP1, ERMP1, WASF2, SHD, HAUS7, HSPA4, NDUFAF4, VGLL4, LAMA3, FLAD1, GEMIN6, TSC22D1, PIK3R4, GAB1, AP4S1, RAB3A, EBNA1BP2, PUM3, PSMA3, LOXL4, SGSM1, FHIT, PAQR8, BFSP1, THAP12, ARLN, FAM107B, FSAF1, PCYOX1L, ZBTB44, DDIT3, UBLCP1, NCBP1, RMI1, PIK3CD, TMEM255B, TRA2A, NBR1, TRAPPC6A, SLC25A19, RCOR2, RRP9, ZSWIM8, GCDH, PEAK1, DDIT4L, GUF1, MOSPD3, SLC16A14, MAP3K1, ORC5, CAPN5, RADX, NES, ARPC5L, MAML2, SLC1A4, ITGA2, MRPL3, STEAP1, RPP40, ATP6V1C2, COL6A1, BMPR2, RIMS3, PHLPP1, SRSF6, GOLGB1, TSPAN18, NUFIP1, DDX60L, MAPRE3, TASOR2, POLE2, MAPRE2, TEF, GUCY2D, CNOT8, HNRNPF, STRIP2, PSPC1, N4BP3, PIM1, TAP2, SLC5A6, ARMC6, RXYLT1, ADM, NUMB, C12orf43, SLC38A7, SDC1, ZNF217, KRT20, FAM117B, MEIS3, GAPDH, GNG4, UBE2H, ARHGAP42, MCM6, DOLK, TUBG2, BMP1, PHLPP2, PRTN3, MAP1A, EMC3, JMJD4, GMPPB, DBNL, ULK1, UNC5B, TSLIG3A, TGFA, ZNF142, QDPR, MRC2, NDUFAF8, INSR, DCTPP1, TMEM44, EPAS1, ARFGEF3, MSMO1, ZNHIT6, CD9, KLF12, UTP20, SAPCD2, KCNJ11, CRYBG3, AAMDC, MKRN1, ZFP64, SERGEF, CENPM, DENND2B, PBXIP1, MPZL2, CTNNBIP1, GABARAPL1, DDHD2, ZNF385A, TOMM40, SERPINE1, FAM110C, TTBK2, JMY, ZFYVE1, KLHL28, ELF3, PPP2R1B, SMAP2, CLDN4, SPSB3, TESMIN, PCED1A, SLC9A5, OVOL1, DORIP1, OGFOD1, PINK1, MTBP, ADSS2, HSD17B10, KMT5C, SDR16C5, SRPRB, GID4, TRA2B, NPAS2, PPFIA4, SPNS2, PTPRU, WDR73, COL11A2, PSMD12, CFAP210, NIPA1, MRPS18C, SH3YL1, ADAM19, SAP30BP, EZH1, GJB3, SPDYE2B, DBP, RNF128, SELL, PUS10, FAM110A, SRSF2, TGFB1I1, CLMN, NOP56, CTSB, BYSL, SERPINA1, LRRC49, PDE12, PIP5KL1, DTL, HMG20B, GTF3C6, RBL1, TRIB2, GJB5, SKA3, KLF3, SLC7A5, KCNMB4, SNX33, ITGA5, RBMS2, XRCC2, ENO3, UFSP1, NOL10, ARRB1, CXCL8, GPR155, ZWINT, MZF1, TANC2, ITM2C, ZNF268, KIF3C, PSMC3, SORL1, TBC1D19, URB1, ZC3H8, ACTL8, CTHRC1, CHD3, IGFBP6, SERPINF2, DDIAS, STBD1, NIP7, PIH1D2, AHNAK2, ZBTB45, TIMM8B, PSORS1C1, BCAS3, PAM, SLF1, IGBP1, UBALD2, SUB1, GDPD5, EXPH5, SGSM2, NFKB2, NFYB, SLC6A6, TMEM201, ZFYVE28, PRSS22, ARHGEF17, SOWAHB, RND2, ARID5A, RGS17, C1QTNF6, PRKCA, TRPT1, NOL4L, TC2N, FCHSD2, NR2F1, TMEM45A, ABHD5, HECTD4, EGR2, SPATA7, ZNHIT2, FAM168A, SOX9, MAK16, MAOA, BRIP1, PSMC3IP, PPRC1, F2R, CRIP2, DHX35, NTHL1, ZNF75D, PALS2, MLXIPL, BLVRB, ACAD9, FOS, NLGN2, ZSCAN30, KCNK1, NAGPA, SEMA4B, PSAT1, SDC3, CHST6, POLR1F, ABAT, ABCA5, GNAZ, E2F2, GGT7, IRF6, TMEM263, CEP250, PSMD6, AADAT, SYNM, EREG, ABCB10, CCNI, STIM1, CITED4, KCNQ1, CCDC137, IZUMO4, ZNF704, PRPF4, H2BC5, RALB, PSMC1, SYNE3, TIGD5, SUGCT, OXNAD1, SEPTIN3, RNF123, SMIM12, POLR1A, MUC3A, SEMA4G, DLG4, UMPS, URB2, VRK1, NFATC2, CDPF1, ISYNA1, TMEM144, ABL2, SLC27A4, AMPD2, HNRNPU, BRCA1, IL17RD, PNP, RDH10, OTUB2, CSRP2, LIMCH1, YPEL5, LRP2BP, TRAK1, ADM2, FIGNL1, PDK4, SDR42E1, ABTB1, PLEKHH3, PSMD11
